Paper: PMC7071633
Source: Rummagene, which extracts columns of genes from supplementary tables. Genes are given as human symbols even where the study used another organism, and not in the table's order.

Column: 13072_2020_336_MOESM3_ESM.docx-1-Name
Caption: assay (EBA). b Insulator activity of NANOG x45s and x14s Alu elements using human HEK29**3**  Additional file 3: Table S3. Complete list of primers used in chIP, 3C, enchIP and CRISPR experiments
Genes (8): KLF4, POU5F1, SHH, LIF, NANOG, NOTCH1, WNT1, SOX2

Column: 13072_2020_336_MOESM2_ESM.docx-0-Gene_name
Caption: in the interacting region were characterized by mass spectrometry (Fig. 4c and Additional file **2**)  Additional file 2: Table S1. Complete list of genes encoding identified proteins bound to the X45S and X14S Alu loci obtained via enChIP-mass spectrometry in N-TERA2 cell line
Genes (122): EEF2, EEF1B2, CHTOP, PA2G4, H1-10, SPAG1, HSPA9, CAPZB, LDHA, STON2, PNPT1, FAT2, HNRNPU, HNRNPK, PPM1B, HSD17B10, SNRPD2, HSDL1, TOP2B, VDAC2, FEN1, HNRNPC, AIMP2, HSPB1, KPLCE, RPL14, XRCC5, SFPQ, IPO5, ILF2, UBE2N, CDK1, LAMP2, DHX30, PKP1, CDSN, LMNA, PPIB, BLMH, DEFA1, API5, DDX46, KHSRP, EDNRB, SBSN, PHGDH, PABPC1, SNRPD3, DDX6, UBC, ILF3, HNRNPM, DMBT1, PRDX6, EWSR1, DCD, NPM1, TUFM, RPN1, PTBP1, PSME4, RFC4, HM13, APOD, ANXA4, H2AZ2, DHX9, FUBP1, EEF1D, CYCS, DDX5, CAND1, ODR4, MSH2, HMGA2, MIF, FLNC, STS, OTUB1, PABPC4, AHCY, FAS, ERP29, BEX5, CHAF1A, PRDX2, ACAA1, LAMP1, PGK1, PSMD2, STK38, CARM1, ATP5PO, CLIC1, SRSF9, MED23, DDX1, LDHB, H2AX, SRSF3, PSMG1, PCBP1, GPD2, APEX1, MTCH2, ARF4, SF3B3, BLM, PCBP2, TKT, NOP56, ACLY, AZGP1, DSG1, NUP93, DNMT1, TTC14, RAN, PRDX1, PRDX4, HNRNPD, HSPA5
